Paper: PMC8487917
Source: Rummagene, which extracts columns of genes from supplementary tables. Genes are given as human symbols even where the study used another organism, and not in the table's order.

Column: v1.xml-Table_1-Human_Mutation
Genes (6): AGXT, CLCN5, GRHPR, HOGA1, NHERF1, OCRL
